Paper: PMC12044779 (part 1 of 2)
Gene lists read by software from the paper's tables and supplementary files (Rummagene). Names were converted to human gene symbols, whatever the organism studied; row order is not kept.

Column: 40104_2025_1181_MOESM5_ESM.xlsx-15LNa-unaffected-gene_id
Genes (2216): AASDH AASDHPPT ABCA1 ABCA7 ABCB10 ABCB6 ABCC10 ABCC3 ABCC5 ABCD3 ABCE1 ABCG1 ABHD1 ABHD14B ABHD17B ABHD17C ABHD4 ABI1 ABTB1 ACAD11 ACADSB ACAP1 ACAP3 ACER3 ACHE ACKR4 ACLY ACOT9 ACOX2 ACOX3 ACP1 ACSF2 ACTA2 ACTG1 ACTR3 ACTR6 ACVR1B ACVR2A ACY1 ADAM33 ADAM8 ADAM9 ADAMTS3 ADAMTS7 ADAMTSL4 ADAMTSL5 ADD3 ADGRG1 ADSS1 AEBP2 AFG2A AGER AGFG1 AGFG2 AGPAT1 AGPAT5 AGRN AHCTF1 AHNAK2 AIDA AIF1 AIFM3 AK1 AK2 AK4 AKAP8L ALCAM ALG10 ALG11 ALG8 ALS2CL ALYREF AMD1 AMER1 AMMECR1 AMN1 AMT ANAPC4 ANAPC7 ANGEL1 ANGPT4 ANKH ANKMY2 ANKRD13D ANKRD28 ANKRD33B ANKRD46 ANKRD49 ANLN ANO8 ANO9 ANP32B ANP32E ANTXR2 ANXA11 AP1M2 AP3M1 AP3S1 APBA3 APEH APH1B APLP2 ARAP3 ARCN1 ARGLU1 ARHGAP11A ARHGAP12 ARHGAP18 ARHGAP19 ARHGAP24 ARHGAP29 ARHGAP30 ARHGEF1 ARHGEF10 ARHGEF10L ARHGEF11 ARHGEF12 ARHGEF16 ARHGEF18 ARHGEF19 ARID4A ARID5A ARL6IP6 ARMC1 ARMC10 ARPP19 ARRDC1 ARRDC4 ARSA ARSB ARSJ ARSL ARVCF ASAP3 ASPM ASPSCR1 ATAD1 ATAD5 ATAT1 ATF1 ATF2 ATG16L2 ATG2A ATG5 ATG9B ATL2 ATOSB ATP11B ATP11C ATP13A3 ATP2A2 ATP2B1 ATP2C2 ATP5F1A ATP5PB ATP5PO ATP6V0A2 ATP6V0A4 ATP6V1C1 ATP7B ATP8B3 ATPAF1 ATR ATXN7L3 AZIN1 AZIN2 B3GNT2 B4GALNT3 B4GALNT4 BACH1 BAG1 BAG2 BAIAP2 BAIAP2L1 BARD1 BAZ1A BBC3 BBIP1 BBS10 BBS7 BCAM BCAT2 BCS1L BEST1 BIN1 BIRC5 BIVM BLM BLOC1S5 BLOC1S6 BLZF1 BMF BMI1 BNIP2 BORCS7 BRAT1 BRCA1 BRCA2 BRCC3 BRD1 BRI3BP BRIP1 BRSK1 BSDC1 BTBD1 BTBD2 BUB1 BUB1B BZW1 C1D C1GALT1 C1R C1RL C2 C3 C5AR2 CAB39 CAB39L CACNA1H CACNA1S CACNB1 CACNB3 CACYBP CALCOCO1 CALCRL CALU CAMK2G CAMTA2 CAND1 CANX CAP1 CAPN14 CAPN5 CAPN7 CAPRIN1 CAPZA1 CAPZA2 CARD10 CARNMT1 CARNS1 CASKIN1 CASP3 CASP8AP2 CASZ1 CATSPERD CATSPERG CBARP CBFB CBLC CBLN3 CBS CBX3 CBX5 CBX7 CBX8 CCDC102A CCDC117 CCDC120 CCDC126 CCDC17 CCDC183 CCDC24 CCDC30 CCDC34 CCDC47 CCDC57 CCDC71L CCDC82 CCDC88B CCDC91 CCDC9B CCNA2 CCNB1 CCNB3 CCNC CCND3 CCNE1 CCNE2 CCNG1 CCNY CCNYL1 CCT2 CCT4 CCT5 CCT6A CD109 CD63 CD82 CD99L2 CDADC1 CDC23 CDC25C CDC27 CDC37L1 CDC42BPG CDC42EP1 CDC42SE2 CDC6 CDC7 CDCA2 CDCA5 CDCA7L CDCA8 CDH1 CDH23 CDH24 CDH26 CDHR5 CDK1 CDK19 CDK3 CDKL2 CDKN2B CDKN3 CDON CDS2 CEBPA CEBPG CELF6 CEMIP CENPA CENPC CENPE CENPF CENPH CENPI CENPK CENPL CENPN CENPO CENPP CENPQ CENPU CENPW CEP131 CEP135 CEP152 CEP192 CEP43 CEP44 CEP55 CEP57 CEP76 CEP78 CEP85 CEP85L CERCAM CERS5 CERT1 CFAP97 CFL2 CGAS CGRRF1 CHAF1B CHCHD2 CHCHD4 CHEK2 CHMP2B CHORDC1 CHSY1 CIAPIN1 CIBAR1 CIP2A CIPC CISD2 CISH CKAP2 CKAP2L CKMT1A CLASP2 CLCC1 CLCF1 CLCN2 CLCN3 CLCN6 CLDN4 CLK2 CLN3 CLSPN CLSTN1 CLSTN2 CLSTN3 CLU CMPK1 CMSS1 CNBP CNIH1 CNKSR1 CNNM3 CNOT6 CNOT7 CNOT9 COASY COG1 COL12A1 COL14A1 COL16A1 COL27A1 COL4A6 COMMD10 COMMD8 COMT COPB1 COPS4 CORO1B CORO6 COX15 CPA5 CPAP CPNE2 CPNE3 CPNE6 CPNE9 CPSF2 CPSF3 CPSF6 CPTP CRB3 CRCP CREG1 CRIM1 CRK CROCC CRTC1 CRY1 CSAD CSE1L CSF1 CSNK1D CSNK1G3 CSTF1 CTDSPL2 CTF1 CTNNAL1 CTNNB1 CTNND1 CTNS CTPS1 CTSB CTSC CTSH CTSV CTXN1 CUL9 CWF19L1 CWF19L2 CYB5A CYBA CYBRD1 CYP11A1 CYP3A4 CYP4F2 CYRIB DAGLA DARS2 DBF4 DBN1 DBNDD1 DBP DCAF13 DCAF17 DCK DCLRE1A DCLRE1B DCTN4 DCUN1D5 DDIAS DDIT4 DDN DDR1 DDX18 DDX19B DDX20 DDX21 DDX46 DDX50 DDX52 DEK DENND10 DENND6B DEPDC1 DEPDC1B DESI1 DESI2 DFFB DGAT1 DGKA DHFR DHRS11 DHRS9 DHX15 DHX34 DHX36 DHX58 DHX9 DIAPH3 DIP2A DKK3 DLAT DLC1 DLD DLEC1 DLGAP4 DLGAP5 DLL1 DMPK DNA2 DNAH17 DNAJC10 DNAJC3 DNAJC4 DNAJC9 DNASE2 DNM1L DNMT3A DONSON DPH3 DPH5 DPH6 DPP7 DPY19L4 DRG1 DSC3 DSE DTL DTWD1 DUOX2 DUOXA1 DUSP1 DUSP19 DUSP8 DYRK1B DZIP3 E2F7 EBP ECHDC3 ECM1 ECT2 EDC3 EDRF1 EEF1AKMT2 EEIG2 EFS EHBP1 EHMT2 EIF1AX EIF2B1 EIF2S1 EIF3M EIF4A1 EIF4G3 EIF5 EIF5A EIF5A2 ELAPOR1 ELAPOR2 ELF3 ELK3 ELL2 ELMO2 ELMO3 ELMOD1 ELOC ELP2 EMB EME2 ENDOD1 ENOPH1 ENPP4 ENTPD5 ENY2 EPB41L2 EPHA1 EPN3 EPS8L1 EPS8L2 ERCC6L ERGIC2 ERI2 ERMP1 ERO1A ERP44 ESCO1 ESCO2 ESPN ESR2 ESRRA ESYT1 ETAA1 ETF1 ETHE1 ETNK1 ETS1 ETV4 EVI5 EVPL EXD3 EXO1 EXOC3L2 EXOC3L4 EXOC6 EXOC7 EZH1 EZH2 F2R FAHD2A FAM110A FAM114A2 FAM131B FAM135A FAM149B1 FAM184B FAM185A FAM204A FAM228B FAM241A FAM3C FAM76B FAM91A1 FANCD2 FANCI FANCM FARSB FASTKD1 FASTKD2 FASTKD3 FASTKD5 FBXL2 FBXO3 FBXO31 FBXO33 FBXO38 FBXO44 FBXO5 FBXW11 FBXW5 FBXW8 FCHO1 FCSK FDFT1 FDX1 FER1L5 FERMT2 FGF21 FGFR1OP2 FHIP2B FHOD1 FIGNL1 FITM2 FLOT1 FLRT3 FLYWCH1 FMNL2 FOXA2 FOXC1 FOXF1 FOXN2 FOXO4 FPGS FPGT FRMD4B FRMD6 FRMPD1 FST FUBP1 FUBP3 FXYD3 FYTTD1 FZD10 FZD3 G2E3 G3BP1 G3BP2 GAA GABARAP GABARAPL1 GABBR1 GABPA GALE GALNT3 GALNT4 GALNT6 GAMT GAREM1 GART GAS2 GAS2L3 GAS6 GATD3 GCA GCNT1 GDAP2 GDF15 GEMIN4 GEN1 GET1 GFM1 GGA3 GGPS1 GGT6 GGT7 GHITM GIGYF1 GINS1 GIT2 GJA1 GJB2 GJC1 GJD3 GKAP1 GLA GLB1 GLCE GLE1 GLMN GLO1 GLUD1 GMDS GMEB2 GMFB GMNN GMPS GNAI1 GNAI3 GNAL GNB5 GNL3 GNPDA2 GNPNAT1 GOLGA2 GOLM2 GOLT1B GOT2 GPBP1 GPC2 GPD1 GPHRA GPN1 GPN3 GPR108 GPR160 GPRC5C GPSM2 GPT GPT2 GRAMD1A GRAMD4 GRB10 GRB7 GRID1 GRIPAP1 GRK5 GRN GRPEL2 GSDMB GSDMD GSE1 GSKIP GSN GSPT1 GSR GSTCD GSTZ1 GTF2A1 GTF2E2 GTF2H3 GTPBP2 GXYLT1 GYS1 GZMK H2BC3 H3-3B H3C8 HACD2 HADHB HAGH HAS3 HAT1 HAUS1 HAUS3 HAUS6 HBS1L HCRTR1 HDAC4 HDAC6 HDGFL3 HEATR3 HELLS HES2 HGFAC HGSNAT HHIPL1 HID1 HIGD1A HIKESHI HINT1 HJURP HLTF HMGN2 HMGN5 HMMR HNRNPA3 HNRNPC HNRNPLL HNRNPR HNRNPU HOMER1 HOMER3 HOOK1 HOOK2 HOXB3 HPRT1 HPS1 HPS5 HRH1 HSD11B1 HSD17B7 HSD3B7 HSDL1 HSF2 HSP90AA1 HSP90B1 HSPA13 HSPA14 HSPA5 HSPA8 HSPB8 HSPD1 HSPH1 HTR1B HUS1 HYAL1 HYLS1 IARS2 ICE2 IDH3A IDUA IFI35 IFIT2 IFNLR1 IFT22 IFT80 IGFBP3 IGFBP5 IGFBP6 IGFBP7 IGSF9 IKBKB IKBKE IKZF5 IL17REL IL1RN IL7R INF2 INIP INPP1 INPP5A INTS10 INTS13 INTS2 INTS6 INTS8 IPO11 IPO8 IQANK1 IRAK4 IREB2 IRF7 IRS2 ISOC2 ITGA1 ITGA10 ITGA8 ITGB3BP ITGB5 ITM2C IZUMO1 JADE2 JADE3 JAG2 JAKMIP3 JMJD4 JMJD7 JMJD8 JRKL JUND JUP KANK1 KANK3 KATNBL1 KBTBD2 KBTBD3 KBTBD8 KCMF1 KCNC3 KCNH3 KCNS1 KCTD14 KCTD17 KCTD9 KDELR2 KDM4B KGD4 KHDRBS1 KIAA1191 KIF11 KIF15 KIF18A KIF20A KIF20B KIF21B KIF23 KIF2C KIF3A KIF3C KIF4A KIFC2 KLC4 KLF4 KLHDC8A KLHL11 KLHL17 KLHL22 KLHL27 KLHL29 KLHL8 KLK10 KMT5C KNDC1 KNG1 KNL1 KNSTRN KNTC1 KPNA2 KPNA3 KRABD3 KRAS KRIT1 KRR1 KRT15 KRT19 KRT7 L3MBTL3 LAMP2 LARGE2 LARP1B LARP4 LARS1 LBR LCAT LCLAT1 LDHA LDLR LEMD3 LENG8 LGR4 LHB LIG3 LIG4 LIMD2 LIMK1 LIMS1 LIN54 LIN7C LIN9 LINS1 LMBR1 LMBR1L LMBRD2 LMLN LMNB1 LMO2 LNP1 LNPK LPCAT2 LPIN1 LPIN3 LRATD1 LRIF1 LRPPRC LRRC1 LRRC24 LRRC25 LRRC28 LRRC40 LRRC66 LRRN4CL LRSAM1 LRWD1 LSM11 LSP1 LTBP1 LTBP2 LTBP3 LTBP4 LUZP2 LY6G6C LYPLA1 LYPLA2 LYRM7 LZTR1 LZTS2 LZTS3 MADD MAGED2 MAGT1 MAL2 MAN1A1 MAN2A2 MAP3K10 MAP3K12 MAP4K5 MAPDA MAPK11 MAPK14 MAPK6 MAPT MAST1 MAST3 MASTL MAT2A MATR3 MAU2 MBLAC2 MBNL1 MBNL2 MCAM MCM10 MCM3 MCM4 MCM6 MCM8 MCMBP MCRIP1 MCUB MCUR1 MDFIC MDH1 MDM2 ME2 ME3 MEAF6 MEAK7 MED14 MED24 MED25 MEIS3 MELK MEMO1 METAP2 METTL18 METTL23 METTL27 METTL4 METTL5 METTL9 MEX3C MFAP3 MGAT2 MIA2 MIA3 MIB2 MICAL1 MICALL1 MICALL2 MID1 MIER1 MIGA1 MINPP1 MIS18A MIS18BP1 MKLN1 MKNK2 MKX MLLT3 MLLT6 MLXIP MMADHC MMD MMGT1 MMP15 MMP16 MMS22L MNMIP1 MNS1 MNT MOB3C MOSPD1 MOSPD2 MPC1 MPDU1 MPHOSPH9 MPND MPST MPZL2 MRC2 MRE11 MREG MROH1 MRPL15 MRPL51 MRPS10 MRPS23 MRPS30 MRPS35 MRS2 MRTFB MSANTD2 MSANTD4 MSH2 MSLN MST1R MT-ND2 MT-ND4 MTAP MTBP MTCH2 MTDH MTERF1 MTF2 MTFR1 MTFR2 MTHFD1 MTHFD1L MTHFR MTMR12 MTMR14 MTMR6 MTMR9 MTO1 MTR MTSS2 MUC4 MX1 MXD4 MXRA8 MYBL1 MYCBP MYORG MZT1 NAA15 NAA30 NAA50 NAB1 NAB2 NADK2 NADSYN1 NANP NAP1L1 NARS2 NAT14 NAV3 NBEAL2 NBN NCAPG NCAPG2 NCBP1 NCBP2 NCEH1 NCSTN NDC1 NDC80 NDFIP2 NDOR1 NDRG2 NDUFA5 NDUFAF4 NDUFAF6 NDUFB5 NECAB2 NECTIN2 NECTIN3 NECTIN4 NEDD1 NEDD4 NEK2 NELFA NELL2 NES NFATC4 NFE2L1 NFE2L2 NFKBIL1 NFYB NICN1 NIFK NIP7 NIPA2 NIPSNAP2 NISCH NKAP NKPD1 NKRF NLGN3 NLN NMD3 NMNAT1 NOC3L NOL11 NOL4L NOP56 NOP58 NOTCH3 NOXA1 NPAT NPDC1 NPEPL1 NPHP4 NPM1 NPRL3 NQO2 NR3C1 NRAS NRBP2 NRP2 NSF NSMF NT5DC1 NTN4 NUB1 NUCB1 NUCB2 NUCKS1 NUDCD1 NUDCD2 NUDT14 NUDT19 NUDT3 NUDT8 NUDT9 NUF2 NUFIP2 NUP107 NUP133 NUP155 NUP160 NUP205 NUP35 NUP42 NUP43 NUP50 NUP54 NUS1 NUSAP1 NUTF2 NXT2 NYAP1 OCEL1 ODAD1 ODR4 OIP5 OLFML2B OMA1 OPLAH ORC1 ORC2 ORC3 ORC4 ORC5 ORMDL3 OS9 OSBPL2 OSBPL7 OSBPL9 OSGIN2 OSR1 OSTF1 OSTM1 OTULIN OXSR1 P2RX5 P2RY2 P3H2 P4HTM PABIR2 PAFAH1B1 PAICS PAIP2B PAK1IP1 PAK6 PALB2 PALM PALMD PALS1 PANX1 PAOX PAPOLG PAQR6 PARP12 PARP3 PARP6 PARPBP PARVA PAWR PBK PBX2 PBX3 PBXIP1 PC PCBP4 PCDH1 PCDH12 PCGF6 PCID2 PCLAF PCLO PCTP PDCD1 PDE12 PDIK1L PDK1 PDK2 PDK4 PDP1 PDP2 PDS5B PDSS1 PDZD2 PEAR1 PEMT PEPD PERM1 PEX1 PEX10 PEX11G PEX13 PEX7 PFDN4 PFKFB3 PFKFB4 PGAP2 PGAP6 PGGHG PGGT1B PGK1 PGM1 PGM5 PGS1 PHAX PHF13 PHYHD1 PI15 PI4K2B PIAS2 PIAS3 PIBF1 PICALM PICK1 PIGT PIGW PIGZ PIK3CB PIK3IP1 PIP4K2A PIP4P1 PIR PITPNB PITPNC1 PITPNM3 PKDCC PKN2 PKN3 PKP1 PKP2 PLA2G12A PLA2G4A PLA2G4B PLAA PLAC8 PLAU PLCD1 PLCD3 PLCH2 PLD2 PLEKHA2 PLEKHA4 PLEKHA7 PLEKHB1 PLEKHF2 PLEKHG2 PLEKHG5 PLEKHG6 PLEKHH3 PLK4 PLOD3 PLP2 PLPPR2 PLPPR3 PLRG1 PLS1 PLS3 PLSCR3 PLTP PLXNA3 PLXNB3 PLXND1 PMCH PMS1 PMS2 PMVK PNPLA2 PNPLA6 PNPLA7 PNPLA8 PNRC1 POC1B PODNL1 PODXL POLD3 POLD4 POLE2 POLE3 POLH POLI POLQ POLR1B POLR1F POLR2B POLR3G PORCN POT1 PPA1 PPA2 PPAT PPFIA3 PPFIBP2 PPIF PPIL1 PPIP5K2 PPP1CB PPP1CC PPP1R12A PPP1R15B PPP1R2 PPP2CA PPP2R1B PPP2R2A PPP2R3C PPP2R5C PPP2R5E PPP4R3A PPP6C PPP6R3 PPT1 PRAP1 PRC1 PRDX4 PRELID1 PRELID3B PRICKLE3 PRIM1 PRIM2 PRIMPOL PRKAR2A PRKCZ PRKD2 PRMT3 PRMT5 PROCR PROM2 PRPF38A PRPF40B PRPS1 PRPS2 PRR11 PRR19 PRR33 PRRG2 PRRG4 PRSS2 PRX PSD PSIP1 PSMA1 PSMA4 PSMA6 PSMA7 PSMB3 PSMD1 PSMD12 PSMD14 PSMD5 PSMD7 PSMG2 PTBP3 PTCD3 PTDSS2 PTGES3 PTGS2 PTK2B PTMA PTOV1 PTP4A1 PTP4A2 PTPN12 PTPN13 PTPN22 PTPN6 PTPN9 PTPRCAP PTPRF PTPRH PTPRS PUM2 PURB PUS7L QKI QPRT QSER1 QSOX1 QTRT2 R3HDM4 RAB10 RAB14 RAB23 RAB26 RAB27A RAB29 RAB31 RAB33B RAB36 RAB6A RAB8B RACGAP1 RAD18 RAD21 RAD50 RAD51 RAD51AP1 RAD51C RAD54B RAD54L RAI1 RAI14 RALB RALGDS RAN RANBP6 RAP1GDS1 RAP2C RAPGEF3 RAPGEFL1 RARG RARS1 RASA2 RASA3 RASIP1 RASSF10 RASSF4 RB1 RBAK RBBP7 RBBP9 RBCK1 RBM26 RBM3 RBM33 RBM34 RBM44 RBM5 RBMX RCAN3 RCBTB1 RCC1 REEP5 RENBP RETREG2 RETREG3 REXO5 RFC4 RFC5 RFK RFNG RFWD3 RFX1 RGR RGS11 RGS14 RGS3 RHBDF1 RHBDL1 RHNO1 RHOD RHOT2 RHPN1 RIF1 RINT1 RIOK1 RIPK2 RMI1 RNASEH2B RNASEL RND2 RND3 RNF111 RNF123 RNF125 RNF141 RNF168 RNF2 RNF224 RNF44 RNLS ROM1 RP2 RPA1 RPA2 RPF2 RPGR RPGRIP1L RPH3AL RPL10A RPN2 RPP14 RPP30 RPP40 RPUSD3 RRAGC RRM1 RRM2 RSL1D1 RSPRY1 RTEL1 RTKN RTN3 RTRAF RTTN RUMY1 RUNX1 RUNX1T1 RWDD1 RWDD2B RWDD4 RYBP S100A13 S100A4 SACK1D SACK1E SACM1L SAMD1 SAMD8 SAP25 SASS6 SAT1 SAXO6 SBNO2 SCAI SCEL SCLT1 SCN1B SCN5A SCNN1A SCOC SCRN2 SCYL2 SDAD1 SDS SEC14L1 SEC22A SEC23B SEC23IP SEC24A SEC61A2 SEC63 SEH1L SELENOI SELENOO SELENOT SEMA3B SEMA3C SEMA3F SEMA4A SEMA4B SEMA4C SEMA4G SEMA5A SENP1 SENP6 SENP8 SERPINE2 SESN2 SESN3 SESTD1 SET SETD6 SETDB1 SF3B3 SFI1 SFR1 SFXN1 SFXN4 SGK3 SGMS1 SGMS2 SGO1 SGO2 SGPP1 SGSH SGSM1 SGSM2 SH2D3A SH2D5 SH3GLB2 SH3PXD2B SHANK1 SHCBP1 SHF SHISA5 SHPK SHTN1 SIN3B SIRT2 SIX4 SKA1 SKA2 SKA3 SKP2 SLAIN2 SLC12A2 SLC12A7 SLC12A9 SLC16A1 SLC16A11 SLC17A7 SLC19A2 SLC1A1 SLC22A17 SLC23A1 SLC23A2 SLC25A10 SLC25A12 SLC25A23 SLC25A3 SLC25A38 SLC25A40 SLC25A51 SLC26A2 SLC26A6 SLC27A3 SLC29A1 SLC2A11 SLC2A4RG SLC30A5 SLC31A1 SLC34A3 SLC35A3 SLC35B3 SLC35B4 SLC35E1 SLC35E3 SLC35F2 SLC35G1 SLC37A1 SLC37A4 SLC38A9 SLC39A14 SLC39A6 SLC39A8 SLC39A9 SLC41A3 SLC43A1 SLC43A3 SLC66A1 SLC6A9 SLC7A2 SLC9A8 SLF1 SLK SLTM SMAD5 SMAD6 SMARCA5 SMARCAD1 SMARCC2 SMC2 SMC4 SMC5 SMIM13 SMIM14 SMIM15 SMNDC1 SMOX SMPD2 SMTNL2 SMU1 SMUG1 SMURF2 SNAPC3 SNAPC4 SNED1 SNRNP40 SNRPA1 SNX15 SNX16 SOAT1 SOCS4 SOCS5 SOD2 SORBS3 SOX12 SOX2 SP3 SPAG1 SPATA20 SPC25 SPCS3 SPDL1 SPEG SPINT1 SPOCK1 SPOCK2 SPOP SPOPL SPRED1 SPRED3 SPTLC1 SPTSSA SQLE SQOR SQSTM1 SREBF1 SREK1IP1 SRFBP1 SRMS SRP54 SRP9 SRRM2 SRSF1 SRSF10 SRSF2 SRSF3 SS18 SSH3 SSR1 SSR3 SSX2IP ST3GAL5 STAG1 STAM STAM2 STAP2 STARD10 STAT2 STAT6 STC1 STC2 STIL STING1 STK26 STK32A STK40 STMP1 STOML1 STOML2 STRADB STRAP STRIP1 STT3A STX1A STX2 STX3 SUGP1 SULT1A1 SUPT20H SUSD6 SUV39H2 SUZ12 SYNCRIP SYNGAP1 SYT3 SYTL1 SZT2 TAB2 TADA3 TAF13 TAF4B TAF5 TAF9B TAPT1 TARDBP TAX1BP3 TBC1D10C TBC1D15 TBC1D31 TBKBP1 TCEA1 TCF19 TCF25 TCHH TCHHL1 TCN2 TCP1 TDG TDP2 TDRD3 TECPR1 TEFM TEK TENT4B TEP1 TEPSIN TERF2IP TEX264 TFAM TFAP2A TFAP2C TFRC TGFB1 TGFBR1 TGFBR2 TGM2 THAP1 THAP12 THAP2 THAP8 THBS3 THRA TICAM2 TIGAR TIGD2 TIGD7 TIMM9 TIPARP TJP3 TLE2 TLE5 TLE6 TM6SF2 TM9SF3 TMA16 TMBIM4 TMC4 TMC6 TMCC1 TMCO4 TMCO6 TMED2 TMED5 TMED6 TMED8 TMEM102 TMEM106A TMEM120A TMEM123 TMEM125 TMEM126A TMEM132A TMEM145 TMEM151A TMEM167A TMEM168 TMEM170A TMEM175 TMEM184A TMEM192 TMEM200A TMEM203 TMEM209 TMEM214 TMEM220 TMEM230 TMEM232 TMEM263 TMEM267 TMEM268 TMEM33 TMEM35B TMEM38B TMEM50A TMEM63B TMEM64 TMEM65 TMEM80 TMEM86B TMEM8B TMEM9 TMEM94 TMPO TMPRSS4 TMX1 TMX3 TNFAIP8 TNFRSF25 TNFRSF6B TNPO3 TNXB TOM1 TOM1L2 TOP2A TOPBP1 TOPORS TOR1AIP2 TOR1B TOR3A TOR4A TP53INP2 TP73 TPD52 TPGS1 TPM3 TPM4 TPP1 TPPP3 TPRKB TPX2 TRA2A TRA2B TRAF7 TRAM1 TRIM21 TRIM37 TRIM41 TRIM45 TRIM46 TRIM59 TRIM8 TRIP10 TRIP13 TRMT44 TRMT6 TRPM4 TRPV3 TSC2 TSLIG3A TSLIG3B TSN TSNARE1 TSNAX TSPAN1 TSPAN5 TSR1 TSR3 TSSK3 TTC21A TTC39C TTC9 TTC9B TTF1 TTF2 TTK TTLL12 TTYH3 TUBA1B TUBA1C TUBB4A TUSC3 TXNIP TXNRD3 TYW1 TYW5 UBA2 UBA5 UBA6 UBA7 UBAP1L UBASH3B UBE2G1 UBE2H UBE2J1 UBE2K UBE3A UBL3 UBL7 UBQLN2 UBR7 UFL1 UFM1 UGDH UGGT1 UGP2 UMPS UNC5B UNG UNKL UPK2 UPRT UQCRB UQCRC2 URB2 USP1 USP11 USP12 USP14 USP15 USP19 USP26 USP35 USP38 USP46 USP6NL USPL1 UTP15 UTP20 UTP4 VAMP3 VAT1 VCP VDAC1 VDAC2 VEGFA VGF VILL VKORC1L1 VPS33B VPS35 VPS50 VPS9D1 VRK1 VSIG10L VSIR VWA1 VWA5A VWA7 VWCE VWF WASHC4 WASL WBP11 WDHD1 WDR12 WDR13 WDR3 WDR41 WDR43 WDR45 WDR75 WDR76 WDR77 WDR81 WDR82 WEE1 WHR1 WNT4 WNT5A WRN WSB2 WWC3 XDH XIAP XK XPA XPC XPO5 XPOT XYLT2 YARS2 YEATS4 YES1 YPEL4 YTHDF3 YWHAB ZBED8 ZBP1 ZBTB11 ZBTB33 ZBTB34 ZBTB48 ZBTB9 ZC2HC1A ZC3H12C ZC3H3 ZCWPW1 ZDHHC12 ZDHHC13 ZDHHC17 ZDHHC2 ZDHHC8 ZFP2 ZFP69 ZFR ZFYVE1 ZFYVE16 ZGRF1 ZHX1 ZIC2 ZKSCAN5 ZMYM1 ZMYM3 ZMYM5 ZNF146 ZNF189 ZNF200 ZNF207 ZNF235 ZNF260 ZNF277 ZNF280B ZNF3 ZNF322 ZNF367 ZNF385A ZNF432 ZNF473 ZNF496 ZNF507 ZNF512B ZNF518A ZNF566 ZNF639 ZNF644 ZNF654 ZNF655 ZNF697 ZNF74 ZNF76 ZNF770 ZNF775 ZNF800 ZNF821 ZNF829 ZNRF2 ZSWIM9 ZW10 ZWILCH ZYG11B ZZZ3

Column: 40104_2025_1181_MOESM5_ESM.xlsx-15LNa-Phaseshift-gene_id
Genes (861): AAMDC AAMP ABCB8 ABHD13 ABHD18 ABHD5 ACBD5 ACD ACIN1 ACKR3 ACOT7 ACOT8 ACOX1 ACP6 ACVR2B ADAM10 ADAM17 ADAMTS6 ADAP1 ADD1 ADM5 ADRM1 AFDN AFG1L AGAP3 AKNA AKT2 ALAD ALDH3A2 ALDH9A1 ALG6 ALG9 AMDHD2 AMPD2 AMPD3 ANGEL2 ANGPTL2 ANKRD54 ANKRD9 ANXA7 AP1AR AP1S1 AP1S3 AP5M1 AP5Z1 AQP11 ARFIP2 ARHGAP23 ARHGAP27 ARHGAP33 ARHGAP5 ARL1 ARPIN ARRDC2 ASB6 ASS1 ASTE1 ATE1 ATL3 ATN1 ATP2C1 ATP5F1C ATP5IF1 ATP6V1A ATP6V1B2 ATXN2L AVPI1 AXIN1 B3GAT3 BAG3 BAG6 BAX BCAR1 BCL2L12 BCLAF1 BDH1 BICDL1 BICRA BIRC2 BIRC3 BLMH BLOC1S1 BMP1 BMPR1A BMPR1B BRD9 BRI3 BRMS1 BROX BRPF1 BRSK2 C2CD2L CABLES2 CADM1 CALD1 CARD14 CARMIL3 CASK CASKIN2 CAV1 CCAR1 CCAR2 CCDC106 CCDC71 CCDC85B CCDC9 CCP110 CCPG1 CD151 CD164 CD2AP CD302 CD47 CDK10 CDK16 CDK5RAP3 CDK9 CDKL4 CEBPB CENPS CEP164 CEP170 CEP290 CGGBP1 CGN CHCHD1 CHD2 CHKA CHKB CHMP1B CHUK CIART CIZ1 CLASRP CLDN1 CLIC4 CLINT1 CLPX CLTB CMTR2 CNN2 CNOT3 CNP CNTNAP2 CNTROB COG6 COL24A1 COL5A2 COL5A3 COMMD2 COPE COPG2 COPS2 COQ4 COQ8B CORO7 COTL1 COX14 COX17 COX7A1 CPEB2 CPSF1 CPSF7 CPXM2 CRBN CREBL2 CRTC2 CSNK1A1 CSNK1E CTDP1 CTDSP1 CTTN CUL4A CUL5 CXXC1 CXXC5 CYB561A3 CYLD CYTIP DAGLB DBT DCBLD1 DCLK1 DCUN1D1 DDRGK1 DELE1 DENND1B DENND6A DERL3 DGKD DHX30 DLG5 DMWD DOT1L DPF1 DPF2 DPP8 DPYSL3 DRAM2 DRC4 DSCC1 DSG2 DSG3 DUS3L DUSP5 DUSP6 DVL2 DYNC1I2 DYNC2I1 DYNLT3 E4F1 EBF1 EFCAB14 EFHD2 EFNA2 EFR3A EGLN2 EGR1 EIF2D ELL ELMOD2 ELOVL7 ELP6 EMC3 EMC7 EMP1 ENOX2 EPHA2 EPS15 EPS15L1 ERF ERRFI1 EVL EWSR1 EXOC1 EXOC5 EXTL2 FAABTP FABP3 FAM151B FAM167A FAM193B FAM43A FBH1 FBRS FBRSL1 FBXL19 FBXL3 FBXL5 FBXO28 FBXO9 FECH FGFRL1 FIZ1 FKBP2 FLRT2 FNBP1L FNIP1 FOXP4 FRAT2 FRS2 FUNDC1 FURIN FUT8 FXR1 FXR2 FYN FZD6 G6PD GALK1 GALNS GALNT1 GALNT7 GALT GANAB GATD1 GBA1 GBE1 GBGT1 GEMIN6 GFOD2 GID4 GINM1 GIPC1 GIT1 GJB6 GLI4 GLIS2 GLYR1 GMCL1 GMPPB GNAT1 GNG2 GNL1 GNL3L GOLGA5 GOSR1 GPATCH11 GPR137B GPR173 GRAMD1C GRB2 GRHL3 GRSF1 GSK3A GTPBP3 GTPBP6 GUF1 H2BC21 HACD3 HCFC1 HDAC7 HDDC2 HDDC3 HDGFL2 HGS HIF1A HIP1R HMG20A HMG20B HMGA1 HMGA2 HMGB3 HNRNPA2B1 HNRNPK HOXA3 HR HSD17B8 HSDL2 HSF4 HSPA2 HSPA4L HSPB1 ID3 IFITM3 IFNAR1 IFT74 IFT81 IGFALS IMPA2 INPP5E INTS7 IPMK IPO7 IQCC ITCH ITGB6 ITPK1 ITPRIPL1 JAK2 JAM3 JUNB KANSL1L KCNMB4 KCTD10 KDELR3 KDSR KEAP1 KIAA1143 KIF27 KIF5B KIFAP3 KITLG KLC2 KLF16 KLHL18 KLHL40 KMT2B KYAT3 LARS2 LDB1 LDLRAD4 LEMD2 LENG1 LGALS1 LLGL2 LLPH LMF2 LMTK3 LPCAT1 LPCAT3 LRCH3 LRCH4 LRIG1 LRRC14 LRRC15 LRRC23 LRRC47 LRRC8C LRRC8D LRRC8E LSM14B LSR LTO1 LUC7L MAD2L2 MAEA MAF1 MAGED1 MAGOH MAMDC2 MAN2C1 MAP2K2 MAP3K1 MAP3K20 MAP3K7 MAP4K2 MAPK7 MAPK8 MAPK9 MAPKAPK3 MARCKS MARK2 MARK4 MBD6 MBTPS2 MCOLN1 MDC1 MED15 MEN1 MET MGRN1 MID1IP1 MIER2 MIMS2 MINDY3 MKRN2 MKS1 MLKL MLLT1 MMP14 MOB1A MOB4 MON2 MPG MRPL30 MRPL54 MRPS25 MST1 MT-ATP6 MT-ATP8 MT-CO1 MT-ND4L MT-ND6 MTA1 MTA2 MTURN MYH6 MYL9 MYNN MYO19 MYO1C MZF1 NAA38 NABP1 NACA NAGPA NAMPT NAPA NAT1 NBDY NCKAP1 NDFIP1 NDRG3 NDUFA13 NDUFA2 NDUFA3 NDUFS1 NEK7 NELFB NETO1 NIBAN2 NIPSNAP1 NLGN2 NOL8 NOM1 NPAS1 NR1D2 NR4A1 NSA2 NTHL1 NUAK1 NUAK2 NUDT21 NUDT4 NUFIP1 OAT ODF2 OGFOD2 PACS1 PAF1 PAFAH1B2 PAGR1 PAK2 PAK4 PARD6A PARG PARP16 PARP8 PATZ1 PCDHB8 PCED1A PCF11 PCGF2 PCSK7 PDCD2L PDE7A PDE8B PDK3 PDS5A PEDS1 PER1 PERP PEX16 PGD PHETA2 PHF1 PHF14 PHF21B PHKB PHRF1 PI4KB PIAS1 PIDD1 PIGN PIGU PIK3C3 PKMYT1 PLAT PLEKHA1 PLEKHO1 PLOD2 PLXNB2 POFUT1 POLK PON2 POR POSTN PPARD PPFIA1 PPHLN1 PPIL2 PPP1R12C PPP1R13L PPP1R16A PPP1R37 PPP1R9B PPP2CB PPP2R3B PPP3CA PPP3CB PPP3R1 PPP4R2 PREPL PRKAA1 PRKACB PRKCI PRMT1 PROCA1 PRPF3 PRPF40A PRR12 PRR14 PRR5 PRRC2A PRRG1 PRSS12 PRSS22 PRSS8 PSMA5 PSMB2 PSMD10 PUF60 PUS1 PWWP2A PWWP2B PXN RAB1A RAB1B RAB24 RAB30 RAB3GAP1 RAB5B RAB7B RABEP2 RABGAP1L RAD17 RAF1 RANBP3 RANGAP1 RASA1 RBM27 RBM6 RCC2 RCE1 RCN3 RCOR2 RDX RELA RELB REPS1 RFLNB RGS12 RHBDF2 RHOBTB3 RHOF RHOQ RIN1 RING1 RIOK3 RIPOR1 RMI2 RNASEH1 RNF11 RNF126 RNF139 RNF144B RNF145 RNF17 RNF170 RNF38 RNF40 RNMT ROCK2 ROMO1 RPAP2 RPL37 RPS15A RPS2 RPS28 RPS29 RRM2B RSRC2 RTL8C S100A14 SARS2 SART1 SART3 SBDS SCAMP1 SCAMP2 SCARB2 SCCPDH SCFD1 SCYL1 SDHA SEC23A SECISBP2L SERPINB5 SETDB2 SF3A2 SF3B1 SGF29 SH2B1 SH3BGRL SH3BP1 SH3BP2 SH3GL1 SHARPIN SHC1 SHOC2 SLC12A5 SLC25A22 SLC25A25 SLC30A7 SLC35A2 SLC35F5 SLC36A4 SLC39A13 SLC49A3 SLC52A2 SLC68A1 SLC6A6 SLC75A1 SLCO4A1 SMAD4 SMC6 SMG9 SMIM12 SMTN SNAP29 SNRNP70 SNX14 SNX21 SNX24 SNX6 SOS2 SPA17 SPOUT1 SPPL2A SPPL2B SPRY4 SRRM5 SRSF9 SRXN1 SSBP3 SSBP4 SSU72 ST6GALNAC4 STARD3 STAU2 STK11 STK25 STK3 STMN1 STRN3 STXBP3 STXBP5 SUCLG2 SUCO SUPT5H SYAP1 SYN1 SYNE4 SYPL1 TAB1 TAF1C TAF4 TAF6 TAF6L TANK TAPBPL TARBP2 TARS2 TBC1D10A TBC1D17 TBCA TBX18 TC2N TCF12 TCTN1 TEAD2 TECR TELO2 TENT2 TENT4A TESK1 TFCP2L1 TGDS TGFB2 TGFBR3L THAP11 TIMM8B TINAGL1 TJAP1 TLE3 TLK1 TM6SF1 TM7SF3 TM9SF2 TMEM127 TMEM161A TMEM183A TMEM184B TMEM25 TMEM256 TMEM41B TMEM44 TMEM51 TMEM67 TMEM87B TMTC3 TNK1 TNKS2 TNNI1 TNPO1 TOLLIP TOMM70 TOP3B TPCN2 TPRA1 TRABD TRAF2 TRIM23 TRIM33 TRIM35 TRIOBP TRIQK TRMT10C TRMT13 TRPM7 TSC22D4 TSEN54 TSPAN4 TSPAN6 TTC4 TUG1 TULP3 TUT1 TWF1 TWF2 UBAC1 UBALD1 UBE2E1 UBTD1 UBTF UBXN2A UBXN6 UCK1 UCKL1 ULK1 URI1 USF2 USP33 VARS2 VEGFB VPS26A VPS36 VPS37B VPS4A VPS54 WBP2 WDCP WDR44 WDR74 WHRN WRNIP1 WWP1 XXYLT1 YBX2 YIPF4 YIPF5 YIPF6 YME1L1 ZBTB12 ZBTB44 ZC3H12A ZC3H4 ZDHHC15 ZFAND2A ZFP30 ZFP36L1 ZMYM6 ZMYND11 ZNF148 ZNF18 ZNF205 ZNF215 ZNF248 ZNF280D ZNF282 ZNF436 ZNF444 ZNF503 ZNF526 ZNF574 ZNF581 ZNF583 ZNF593 ZNF598 ZNF677 ZNF705A ZNF713 ZNF777 ZNF865 ZNF879 ZNRF1 ZSCAN21 ZSWIM8 ZWINT ZXDC
